Paper: PMC12130518
Gene lists read by software from the paper's tables and supplementary files (Rummagene). Names were converted to human gene symbols, whatever the organism studied; row order is not kept.

Column: 41598_2025_3132_MOESM2_ESM.xlsx-Table_S9-Unnamed_4
Genes (479): CLTRN, GEMIN8, CLDN10, VEGFD, HCCS, DIAPH3, MBNL2, DUX4, EIF1AX, TMSB4Y, NR0B1, TPTE, RBBP7, ABCC4, RPL21, BPY2B, RBMY1E, TLR8, TSPAN7, SLAIN1, CCDC169, OTC, DCAF8L1, MAGEB6, FRMPD4, UTY, DZIP1, CBY2, DCAF8L2, GOLGA6L6, ZRSR2, MID1IP1, COG6, MAGEB5, SUPT20H, GPALPP1, ARSD, MAB21L1, AMELX, RBM10, FRY, MAGEB3, KDM5D, VWA8, FUNDC1, RBMY1D, DLEU7, PCDH17, SIAH3, STOML3, IPO5, RAP2A, ZNF674, HSFY1, TRAPPC2, RASL11A, RNASEH2B, SMS, MEDAG, PIR, MTIF3, IL1RAPL1, MPC1L, CCNA1, LIG4, HMGB1, DEFB130B, FAM124A, GLRA2, TBL1X, KLHL15, BEND2, PCCA, RGCC, PRRG1, TMEM272, TM9SF2, PCDH20, B3GLCT, HS6ST3, NYX, UTP14C, KL, EXOSC8, ERCC5, GGACT, ARSF, VCX2, CCDC70, CSNK1A1L, STK24, CYBB, ALOX5AP, MAGEB16, ASB9, PCDH9, ZNF705B, DDX3X, DNAJC3, POLA1, OPN1LW, BIVM-ERCC5, FANCB, UBE2L5, SUCLA2, SCML1, MAGEB10, PCDH11Y, SOHLH2, RB1, H2AP, KLHL1, VCY, MAGEB18, ZFY, ARGLU1, ALG11, NLGN4Y, CHST7, MLNR, AMELY, MTUS2, RNF6, CLYBL, POSTN, POU4F1, ITGBL1, SLC9A7, CLN5, PPEF1, EPSTI1, SLC7A1, ABHD13, LANCL3, LNX2, TXLNG, KDM6A, COG3, RBM26, USP9Y, WDFY2, POMP, AP1S2, EFNB2, RGN, MAOA, TCEANC, BMX, KATNAL1, ASB11, NAA16, VCX3B, UGGT2, MAGEB6B, KBTBD7, OPN1MW2, NUDT15, FLT1, NBPF15, MID1, CCDC122, MRPS31, DAZ1, KRABD4, SLITRK5, LHFPL6, GPR143, SCML2, CXorf58, BCLAF3, OR4F5, PHF11, FNDC3A, SERPINE3, FAM47B, KLHL34, EGFL6, DOCK9, LRTM3, SLC15A1, SUGT1, DACH1, PCDH8, MTRF1, HGSNAT, RPS4Y1, RCBTB2, MAP3K15, ZNF41, GYG2, GPR18, ZFX, GTF2F2, GTF3A, MED4, ACE2, NALF1, DNAJC15, NDFIP2, PAN3, SCEL, EBPL, ZNF157, NBPF1, ACOT9, NLGN4X, RFXAP, TMTC4, PIBF1, HSFY2, VCY1B, UCHL3, CA5B, RXFP2, BCOR, NEK3, FREM2, NDP, GPC5, OPN1MW, TBL1Y, PRDX4, CKAP2, KLF12, GPM6B, AKAP11, GPC6, TRIM13, USP9X, CBLL2, EFHC2, ATP7B, S100G, GPR180, SRGAP2B, PDK3, KCTD12, GPR34, DIPK2B, TPT1, DYNLT3, SLITRK1, FRG2, SMAD9, ZNF717, ARSH, PDX1, POTEM, USPL1, PNPLA4, KBTBD6, SLC10A2, FOXO1, TEX28, JADE3, CLCN4, FARP1, CLDN34, MAOB, TPP2, USP17L8, SRY, CXorf38, FLT3, SLC46A3, CPB2, PCYT1B, MAGEB17, KCNRG, PHEX, RBMY1B, RP2, VPS36, ESD, MSL3, MED14, NDUFB11, BPY2C, TGDS, COMMD6, ARL11, CDK16, SYTL5, RUBCNL, TBC1D4, SH3KBP1, FAM47C, SPART, DAZ3, GK, PRKX, WWC3, TMEM47, ANOS1, YY2, ZC3H13, ARHGAP6, NHS, GSX1, DAZ2, DAZ4, TEX26, OFD1, FAM9C, MAGEB2, SPRYD7, TDRD3, FAM47A, DDX3Y, WASF3, SETDB2, METTL21C, CDY2B, FRG2C, CDKL5, TNFSF11, FAM9B, VCX, TSC22D1, BORA, TKTL1, PDHA1, WBP4, USP17L3, PPIAL4E, RAI2, DCLK1, RAB9A, BPY2, SERP2, NBEA, LCP1, TSPY2, MZT1, RPS6KA3, SLC25A30, EIF1AY, DMD, MYCBP2, SLC25A15, LPAR6, RUMY3, THSD1, SHISA2, TAB3, SYAP1, POLR1D, LRCH1, KCNJ18, USP11, NUFIP1, TGIF2LY, OPN1MW3, GRPR, CFAP47, DAOA, PROSER1, TLR7, MXRA5, ARSL, RBMY1F, REPS2, FGF14, PUDP, LRRC63, CNMD, LOC647264, URAD, EIF2S3, HTR2A, MBTPS2, ATP8A2, LACC1, UGT2B17, USP12, ENOX1, PIGA, TEX30, RPS4Y2, CDADC1, ATP6AP2, ARX, FTHL17, DDX53, KPNA3, UBA1, HSPH1, PPP4R3C, CNKSR2, FAM216B, CDY1, ITM2B, ATXN3L, RNF113B, CYSLTR2, DEFB130A, CCDC169-SOHLH2, CASK, CDY2A, TNFSF13B, DCT, KLF5, SOX21, POTEG, EDNRB, ACOD1, FAM9A, XG, PPP1R2C, LMO7, TMSB4X, UBAC2, CAB39L, SLITRK6, ELF1, XK, N4BP2L1, GPR82, MOSPD2, SERTM1, C13orf42, INTS6, IRS2, CTPS2, RBMY1A1, UFM1, PDS5B, APOO, STARD13, CDK8, GPR183, CDY1B, RFC3, KCTD4, OXGR1, BIVM, OBI1, SMPX, UBL3, SPRY2, PHKA2, ERICH6B, SRPX, OLFM4, MAP7D2, PPIAL4F, PRPS2, DHRS12, DUSP21, NHLRC3, NALCN, GPR12, TASL, PTCHD1, MAGEB4, MAGEB1, H2AL3, DGKH, RCBTB1, BRCA2, MYO16, RS1, DIS3, SAT1, RPGR, HNRNPA1L2, RBMY1J, POGLUT2, SHROOM2, CDX2, ALG5, STS, FBXL3, TRPC4, NEK5, ZAR1L, N4BP2L2, ADGRG2, VCX3A
